Paper: PMC12813145
Gene lists read by software from the paper's tables and supplementary files (Rummagene). Names were converted to human gene symbols, whatever the organism studied; row order is not kept.

Column: Table1.docx-1-Gene_Symbol
Genes (30): TBK1, IRAK4, IRAK2, TICAM2, CHUK, RIPK1, TRAF3, SMAD6, RIPK3, TRADD, PELI2, TRAF5, TAB1, PELI3, TRAF2, SARM1, TICAM1, TIRAP, BIRC3, TAB3, IRAK1, UBE2N, TIFA, TRAF6, CYLD, RNF31, TAB2, UBE2V1, IKBKG, BIRC2

Column: Table2.xlsx-Sheet1-Gene_Symbol
Genes (97): CTDSPL2, PRPF38B, RALGAPB, SPRED1, ZDHHC17, ZBTB34, TET3, INO80D, SPOPL, PHIP, MARK2, KMT2E, CNOT2, ZSWIM6, ZNF532, SEMA4B, MGA, BAZ2A, SP1, DGKH, SKIL, CBL, REV1, FCHSD2, ZDHHC21, YTHDC1, MIB1, PAN3, KDM6A, TMEM87B, MIDEAS, NUFIP2, ZNF292, MINDY2, TRA2A, CRTC3, ADAM17, CCNT2, TCF12, JRKL, TSLIG3B, TGFBRAP1, PRPF39, GPATCH2, KBTBD2, SEMA4C, CWC22, CDK17, DMTF1, HIPK3, LEMD3, NAB1, PTPN12, SOCS5, KMT2A, SP3, PHF2, ZNF236, CEP135, PHF21A, FBXO34, ZBTB1, GCC2, KLHL9, PAFAH1B2, PTBP3, ARAP2, ADO, NOTCH1, TUG1, RASA2, PRR12, CCDC186, SETX, VEZT, RIF1, RNF169, FBXO11, TIA1, SPIN1, C2CD5, MEX3C, ACTR2, EPC2, ZNF587, PAPOLG, MTMR2, YEATS2, FGD6, ACVR2A, CEP170, PPP1R12A, CD2AP, ZBTB26, REST, PRDM10, DNM1L
